Paper: PMC7784495
Gene lists read by software from the paper's tables and supplementary files (Rummagene). Names were converted to human gene symbols, whatever the organism studied; row order is not kept.

Column: MCS005884Ose.nxml--Gene
Caption: from neurodevelopmental disorders gene sets and reported gene-disease associations, 10 of these duplicated genes (**Table 3**)  Candidate protein-coding genes in the 3q28qter duplication and 10q26.2qter deletion region associated with developmental disorder phenotypes3q28qter duplication regionDLG1FGF12MUC4PCYT1ARNF168RUBCNTFRCTM4SF19TNK2TP6310q26.2qter deletion regionDOCK1EBF3ECHS1NKX6-2TUBGCP2
Genes (15): TNK2 NKX6-2 MUC4 ECHS1 DLG1 TFRC TM4SF19 RUBCN DOCK1 TUBGCP2 EBF3 FGF12 TP63 RNF168 PCYT1A

Column: supp_mcs.a005884_Supplemental_Material_.docx-1-Gene
Caption: Supplemental Material
Genes (51): APOD PIGX MUC20 CPN2 MB21D2 RNF168 TM4SF19 MUC4 FAM43A DLG1 DYNLT2B GMNC PIGZ FYTTD1 PYDC2 NCBP2 UTS2B LRRC15 SMCO1 LMLN P3H2 ZDHHC19 WDR53 CEP19 BDH1 PLAAT1 ACAP2 CLDN16 XXYLT1 TMEM44 OSTN ATP13A3 UBXN7 SENP5 LRCH3 PPP1R2 DRC9 SLC51A CCDC50 ATP13A4 IL1RAP RPL35A MELTF FGF12 NRROS ATP13A5 GP5 TNK2 RUBCN TMEM207 LSG1

Column: supp_mcs.a005884_Supplemental_Material_.docx-2-Gene
Caption: Supplemental Material
Genes (34): CALY CFAP46 FOXI2 UTF1 PAOX SPRN KNDC1 BNIP3 INSYN2A MGMT PPP2R2D FRG2B PWWP2B MKI67 ADGRA1 ZNF511 JAKMIP3 ECHS1 NPS FUOM CYP2E1 SYCE1 TUBGCP2 VENTX ADAM8 PTPRE DPYSL4 MTG1 LRRC27 STK32C TCERG1L PRAP1 CLRN3 NKX6-2
